Paper: PMC8205595
Source: Rummagene, which extracts columns of genes from supplementary tables. Genes are given as human symbols even where the study used another organism, and not in the table's order.

Column: JIR2021-5564568.nxml--Gene
Caption: (Figures 1(c) and 1(d)). Finally, 18 IRGs were selected to build the multi-IRG classifier (**Table 1**)  IRGs from the prognostic classifier associated with OS in the training setHRBTCTHPOGDF2IFNA16HTR1APSMD3OXTRCALRCDK4FABP5PTPRCIL21RS100A11TNFRSF4PSMD14CTLA4STC2NFATC2
Genes (19): BTC, CALR, CDK4, CTLA4, FABP5, GDF2, HR, HTR1A, IFNA16, IL21R, NFATC2, OXTR, PSMD14, PSMD3, PTPRC, S100A11, STC2, THPO, TNFRSF4
